Source: Rummagene, which extracts columns of genes from supplementary tables. Genes are given as human symbols even where the study used another organism, and not in the table's order.

Genes (35): CXCR4 EDIL3 MANBAL HNMT DPP10 CFAP221 NCKAP5 ARID3B CDH4 CLNK TMEM177 INSL5 CRB1 ZFAT IKZF2 SLC6A15 NAT10 INHBB DPY19L3 PPP2R2C FBXL2 EPB41L3 YTHDC2 PPA2 NAALAD2 PLXNA4 VWC2L ST3GAL1 RASA1 XIRP2 CACNG3 EN1 ESRRG XRCC4 CACNA1S
Column: fvets-09-760364.nxml--Unnamed_5
Caption: Zn, and Fe, respectively. However, no significant SNP was detected for Mn (Figures 2A-F; **Table 3**)  Genome-wide and suggestive significant SNPs for minerals (Ca, P, Cu, Zn, Fe, and Mn) in Vrindavani milkHAPLN1, VCANEDIL3RASA1XRCC4INHBB,CFAP221CFAP221SCN9A,SCN1A, SCN7A, TTC21BXIRP2HNMTESRRGNAALAD2NAT10EN1CXCR4CDH4-ARID3BCRB1CACNA1SDHCR24, USP 24INSL5CACNG3CLNKPPP2R2CPPA2PLXNA4SLC6A15ALG14,ABCD3ST3GAL1ZFATPHF20L1,KCNQ3AGO2, DENND3MANBALFBXL2NCKAP5INHBBTMEM177DPP10DPY19L3VWC2LRHPN2, FAAP24, LRP3IKZF2ACTR1B, ZAP70YTHDC2EPB41L3

Paper: PMC8960298
